Paper: PMC12808219
Gene lists read by software from the paper's tables and supplementary files (Rummagene). Names were converted to human gene symbols, whatever the organism studied; row order is not kept.

Column: 277_2026_Article_6742.nxml-Table_1-Target_antigens
Genes (16): ADGRE2, ANPEP, CD33, CD38, CD4, CD47, CD7, CD70, CD96, FLT3, HAVCR2, IL3RA, KIT, LILRB4, TMEM37, WT1
